Paper: PMC12104675
Gene lists read by software from the paper's tables and supplementary files (Rummagene). Names were converted to human gene symbols, whatever the organism studied; row order is not kept.

Column: fmolb-12-1547231.nxml-TABLE_2-Ligand_complex
Genes (6): COL1A1 COL1A2 MMP2 CXCL8 GHRL GCG

Column: fmolb-12-1547231.nxml-TABLE_2-Receptor_complex
Genes (5): PECAM1 CD93 ADRB2 PTGIR KDR
